Source: Rummagene, which extracts columns of genes from supplementary tables. Genes are given as human symbols even where the study used another organism, and not in the table's order.

Genes (5): C3 C6 C4A C5 C2
Column: imag.a.31_supp.pdf-2-arameter

Paper: PMC12319759
